Paper: PMC7566488
Gene lists read by software from the paper's tables and supplementary files (Rummagene). Names were converted to human gene symbols, whatever the organism studied; row order is not kept.

Column: 41439_2020_120_MOESM1_ESM.docx-0-ABCA1
Caption: was performed using the Illumina NovaSeq platform. The genetic investigation was primarily limited to **1**  Supplementary Data
Genes (38): CHST14, APOA1, COL5A1, CACNA1C, ACTC1, CACNA2D1, COL1A1, CAV3, AKAP9, APOC2, ALMS1, COL1A2, APOC3, CALM1, ACVRL1, CBL, ANKRD1, CBS, ACTN2, APOB, BGN, BRAF, CACNB2, ACTA2, APOA5, APOE, COL3A1, ABCG8, ANK2, BAG3, ABCC9, COL5A2, CASQ2, CALM3, CALM2, ABCG5, ALPK3, CHRM2

Column: 41439_2020_120_MOESM1_ESM.docx-0-CRYAB
Caption: was performed using the Illumina NovaSeq platform. The genetic investigation was primarily limited to **1**  Supplementary Data
Genes (37): GDF2, DTNA, DMD, CYP27A1, JPH2, GATA4, FLNC, GPIHBP1, DES, HRAS, JAG1, FKTN, GATAD1, HFE, GAA, DSC2, DSG2, FBN1, DOLK, FOXE3, EPHB4, ENG, GLA, EYA4, EFEMP2, EMD, CTNNA3, FKRP, DSP, CSRP3, HCN4, FHL1, ILK, GPD1L, FBN2, FLNA, FKBP14

Column: 41439_2020_120_MOESM1_ESM.docx-0-JUP
Caption: was performed using the Illumina NovaSeq platform. The genetic investigation was primarily limited to **1**  Supplementary Data
Genes (32): LMF1, LIPA, KCND3, MT-ND5, MT-ND1, KCNE3, LMNA, LOX, KCNQ1, MED12, MAP2K2, KCNJ8, LAMA4, LPL, TK2, KCNE2, MAT2A, MIB1, LAMP2, LDLR, KCNE1, LCAT, LRRC10, KRAS, LDB3, LZTR1, LDLRAP1, KCNH2, MFAP5, MAP2K1, KCNJ5, KCNJ2

Column: 41439_2020_120_MOESM1_ESM.docx-0-MTTM
Caption: was performed using the Illumina NovaSeq platform. The genetic investigation was primarily limited to **1**  Supplementary Data
Genes (35): SCN2B, RASA1, PPP1CB, PLEKHM2, PRDM16, NEBL, NOTCH1, PLOD1, PRDM5, MYBPC3, MYOZ2, NF1, MYLK2, MYLK, PRKAG2, PTPN11, MYH6, MYPN, NKX2-5, SCN1B, PLN, NRAS, RYR2, MYL3, PKP2, MYH7, CAVIN4, MYH11, PCSK9, SCN10A, RIT1, MYL2, PDLIM3, RBM20, RAF1

Column: 41439_2020_120_MOESM1_ESM.docx-0-SCN3B
Caption: was performed using the Illumina NovaSeq platform. The genetic investigation was primarily limited to **1**  Supplementary Data
Genes (33): TBX20, SPRED1, TNNC1, SKI, TCAP, TOR1AIP1, SLC2A10, SOS2, TMPO, TNNT2, SCN5A, TGFB3, TTN, TGFB2, TTR, TPM1, TECRL, TMEM43, SNTA1, TNNI3, ZNF469, VCL, SMAD4, TRDN, SCN4B, TBX1, SOS1, SMAD3, SGCD, TNXB, TXNRD2, TGFB1, TRPM4
